Paper: PMC7576851
Gene lists read by software from the paper's tables and supplementary files (Rummagene). Names were converted to human gene symbols, whatever the organism studied; row order is not kept.

Column: 40478_2020_1047_MOESM1_ESM.docx-0-Supplementary_Table_1_Markers_of_interest_investigated_in_this_study_with_changes_previously_identified_in_Alzheimer_s_disease; 40478_2020_1047_MOESM1_ESM.docx-2-Supplementary_Table_3_MOI-Iba1_cell_densities_in_normal_and_AD_MTG; 40478_2020_1047_MOESM1_ESM.docx-3-MOI; 40478_2020_Article_1047.nxml--Marker
Caption: or anti-inflammatory ‘neurosupportive’ state in the human brain oversimplifies the heterogeneity of microglial reactions [**1**]  Additional file 1. Supplementary file containing supplementary methods, image analysis validation, and supplementary tables and figures
Genes (8): CD14, CD163, CD33, CD74, MRC1, P2RY12, PTPRC, TMEM119
